Gene lists read by software from the paper's tables and supplementary files (Rummagene). Names were converted to human gene symbols, whatever the organism studied; row order is not kept.

Genes (1008): A1BG, ABCA2, ABI3BP, ACACA, ACHE, ACP2, ACTA2, ACTB, ACTBL2, ACTC1, ACTG2, ACTN4, ACVR1B, ACYP1, ACYP2, ADA2, ADAM10, ADAM11, ADAM15, ADAM22, ADAM23, ADAM9, ADAMTS1, ADAMTS2, ADAMTS4, ADAMTSL2, ADCYAP1, ADGRB1, ADGRB3, ADGRL1, ADGRL3, ADIPOQ, ADIRF, ADM, AEBP1, AGA, AGRN, AJAP1, AKR1A1, ALCAM, ALDOB, ALDOC, ANG, ANGPTL2, ANGPTL7, ANTXR1, AP1B1, AP2A2, AP2B1, APOB, APOF, APOL1, APOM, AQP4, ARMH4, ARSA, ART3, ASPH, ASTN1, ATOX1, ATP1B1, ATP1B2, ATP6AP2, ATRN, AXL, B3GALNT1, B3GNT2, B4GALT1, B4GALT5, B4GAT1, BASP1, BCAM, BCHE, BGLAP, BLMH, BMP1, BMP6, BMPR2, BPNT2, BRCA2, BSG, BST1, BTD, C11orf87, C16orf89, C1QC, C1QTNF4, C1QTNF5, C1R, C1S, C1orf56, C4A, C4BPB, C5, C6, C7, C8A, C8B, C8G, C9, CA11, CA4, CACHD1, CACNA2D1, CACNA2D2, CACNA2D3, CADM1, CADM2, CADM3, CALB1, CALB2, CALCA, CALM1, CALML5, CAMK2A, CAMK2B, CAMK2D, CAMK2G, CANT1, CANX, CAST, CBLN1, CBLN2, CBLN3, CBR1, CCDC126, CCDC40, CCK, CCN2, CD109, CD14, CD163, CD177, CD200, CD320, CD44, CD55, CD58, CD59, CD81, CD99L2, CDH10, CDH13, CDH15, CDH18, CDH20, CDH23, CDH3, CDH4, CDH7, CDKL1, CELSR2, CEND1, CENPF, CFHR2, CFHR5, CGREF1, CHAD, CHI3L1, CHI3L2, CHID1, CHIT1, CHRD, CHRDL1, CHST10, CHST15, CHST3, CLASRP, CLEC11A, CLIC4, CLMP, CLN5, CLSTN2, CLSTN3, CLUH, CNDP1, CNPY2, CNR1, CNTFR, CNTN3, CNTN4, CNTNAP2, CNTNAP4, COL11A1, COL14A1, COL15A1, COL18A1, COL1A2, COL3A1, COL6A1, COL6A2, COL6A3, COLEC12, CORO1A, COTL1, CPAMD8, CPB1, CPD, CPLX2, CPN1, CRB2, CRELD1, CRIP1, CRISP3, CRISPLD1, CRP, CRYM, CSF1, CSF2RA, CSPG4, CSTA, CSTB, CTBS, CTHRC1, CTNNB1, CTSF, CTSH, CTSK, CTSO, CTSV, CUTA, CXADR, CXCL12, CXCL14, CXCL16, CYRIB, CYTL1, DAG1, DCD, DDAH1, DDAH2, DDB1, DDR1, DDT, DGCR2, DHRS9, DIPK1C, DIPK2B, DISP3, DLD, DMXL2, DNAAF1, DNAH5, DNAJC3, DNASE2, DNER, DOCK10, DPP10, DPP6, DPP7, DPT, DPYSL2, DRAXIN, DSC2, DSG2, DTD1, ECM2, ECRG4, EDIL3, EFCAB14, EFEMP1, EFEMP2, EFNA1, EFNA3, EFNA5, EFNB1, EFNB2, EGLN2, EHBP1L1, ELN, EMILIN1, EMILIN3, ENDOD1, ENO2, ENPP4, ENPP6, ENTPD6, EPHA10, EPHA4, EPHA5, EPHA7, EPHB2, EPHB6, ERAP1, ERAP2, ERBB4, ERP44, ESAM, EXOC3L4, EXT1, EXTL2, F10, F11, FABP7, FAIM2, FAM171B, FAM20A, FAM20C, FAM234B, FAP, FAT2, FBLN2, FBLN5, FBLN7, FBN1, FCGBP, FCGR2A, FCGR2C, FCGR3A, FCGR3B, FGD1, FGFR1, FGFR2, FGFR3, FGL2, FITM1, FKBP1A, FKBP2, FLNC, FMOD, FOLR2, FREM2, FRMPD1, FRZB, FSCN1, FSTL1, FSTL3, FSTL4, FSTL5, FTH1, FUT8, FXYD6, FZD2, FZD7, GAA, GABARAPL2, GALC, GALNS, GALNT10, GALNT13, GALNT15, GALNT17, GALNT18, GALNT2, GALNT6, GALNT7, GAP43, GAPDHS, GAS6, GASK1B, GBA1, GDA, GDF11, GDI1, GDI2, GFRA2, GGCT, GGH, GGT7, GLDN, GLG1, GLOD4, GLRX, GMFB, GMFG, GNB1, GNB2, GNB4, GNPTG, GNRH1, GNS, GOLM1, GOLM2, GOT2, GPC1, GPC4, GPC5, GPR158, GPR37, GPRC5B, GRB2, GRIA2, GRIA4, GRP, GSR, GSS, GSTO1, GZMH, H1-4, H2BC26, HAVCR2, HBEGF, HDHD2, HEG1, HEPACAM, HEXA, HGFAC, HJV, HK1, HLA-DQA2, HLA-DRA, HP, HPRT1, HS6ST1, HS6ST2, HS6ST3, HSP90B1, HSPA13, HSPA1A, HSPA2, HSPA9, HSPE1, HTRA1, HYAL1, HYI, HYOU1, ICAM2, ICAM5, ICOSLG, IDH1, IDS, IFI30, IFNAR1, IFNAR2, IGF1, IGFBP3, IGFBP5, IGFBP6, IGLL5, IGLON5, IGSF1, IGSF21, IGSF8, IL18BP, IL6ST, IMPA1, ING2, INHBB, INPP5D, ISLR, ISLR2, ITGA7, ITIH3, ITIH5, ITM2B, JAM2, JAM3, KCTD12, KDM2A, KIAA0319, KIAA1549L, KITLG, KLK10, KLK6, KRT1, KRT10, KRT12, KRT16, KRT18, KRT2, KRT222, KRT24, KRT25, KRT26, KRT27, KRT28, KRT31, KRT4, KRT5, KRT6B, KRT71, KRT73, KRT74, KRT9, L1CAM, LAIR1, LAIR2, LAMA2, LAMA4, LAMA5, LAMB1, LAMB2, LAMC1, LAMC3, LAMP1, LAMP2, LAMP5, LCAT, LCN2, LCP1, LDHAL6A, LDHC, LFNG, LGALS3, LGI1, LILRB4, LINGO1, LIPA, LMAN1, LMAN2, LOC102723407, LOC102724971, LOX, LPL, LRIG2, LRP1, LRP11, LRRC4, LRRC4B, LRRN1, LRRTM4, LRTM2, LSR, LTA4H, LTBP1, LTBP2, LTBP3, LTBP4, LTF, LYNX1, LYVE1, LYZ, MACO1, MAG, MAN1A1, MAN1A2, MAN1C1, MAN2A1, MAN2A2, MAN2B2, MANBA, MANEAL, MANSC1, MAPK1, MAPT, MARCKS, MASP1, MATN2, MCAM, MED16, MEGF10, MEGF8, MEGF9, MELTF, MET, METRNL, MFAP4, MFRP, MGAT1, MGAT2, MGAT3, MGAT5, MGP, MIA, MIA3, MINPP1, MLEC, MMP11, MMP14, MMP2, MMP7, MMRN2, MOG, MPZ, MRC2, MSN, MST1, MT1A, MT1B, MT1E, MT1F, MT1G, MT1H, MT1M, MT1X, MT2A, MT3, MXRA8, MYDGF, NAGLU, NAXE, NCAM2, NCAN, NCMAP, NCSTN, NDRG2, NDRG4, NDST1, NECTIN1, NECTIN2, NEDD8, NEFL, NEGR1, NELL1, NENF, NEO1, NETO1, NEU1, NFASC, NICOL1, NID1, NID2, NLGN1, NLGN2, NLGN3, NLGN4X, NLGN4Y, NME1, NOTCH2, NOTCH3, NPDC1, NPEPPS, NPM1, NPTN, NRG3, NRGN, NRN1, NRP1, NRP2, NRXN1, NRXN2, NRXN3, NSF, NSG1, NTNG1, NTRK2, NTRK3, NUDC, NUTF2, NXPH1, NXPH3, NXPH4, OAF, OLFM1, OLFM2, OLFML3, OMD, OMG, OPCML, OR2AG1, OR2AG2, OSMR, OVCH2, OXT, P4HB, PALM, PALM2AKAP2, PAMR1, PAPLN, PBXIP1, PCDH1, PCDH10, PCDH17, PCDH7, PCDH8, PCDH9, PCDHA12, PCDHA13, PCDHA3, PCDHA4, PCDHA5, PCDHA6, PCDHA7, PCDHA8, PCDHA9, PCDHAC2, PCDHGC3, PCMT1, PCSK5, PCSK6, PCYOX1, PDGFA, PDGFD, PDIA6, PEA15, PEBP4, PEPD, PGAM4, PGK2, PGLS, PGLYRP2, PGM1, PGRMC1, PGRMC2, PHLDB3, PI16, PIANP, PIGR, PILRA, PITHD1, PKDCC, PLA1A, PLBD2, PLD3, PLD4, PLD5, PLEKHB1, PLOD1, PLOD3, PLS1, PLXDC1, PLXDC2, PLXNA2, PLXNA4, PLXNB1, PLXNB2, PLXNB3, PMP2, PODXL2, POFUT4, POMGNT1, PON3, POSTN, POTEE, POTEF, POTEI, POTEJ, PPBP, PPIAL4A, PPIAL4C, PPIAL4D, PPIAL4E, PPIAL4G, PPIB, PPIC, PPP1R1B, PPP5C, PRCP, PRDX4, PRELP, PREP, PRG4, PRKAR1A, PRKCSH, PROC, PROS1, PRRT2, PRRT3, PRSS1, PRSS2, PSAT1, PTN, PTPRD, PTPRF, PTPRG, PTPRJ, PTPRM, PTPRR, PTPRS, PTPRZ1, PVR, QDPR, QPCT, QSOX2, RAB12, RAB14, RAB1A, RAB1B, RAB30, RAB33B, RAB35, RAB37, RAB39A, RAB39B, RAB3A, RAB3B, RAB3C, RAB3D, RAB43, RAB6A, RAB6B, RAD23B, RARRES2, RBP3, RCN1, RCN2, RELT, RGMA, RGMB, RIDA, RMDN3, RNASE1, RNASE6, RNASET2, RNF13, RNF139, ROBO1, ROBO2, ROBO4, RPN2, RPS27A, RTN1, RTN4R, RTN4RL1, S100A1, S100A9, S100B, SAA1, SAA2, SAA4, SBSN, SCGB1A1, SCN2B, SCN3B, SCN4B, SCRG1, SCUBE2, SDF4, SEC62, SEL1L, SELENOF, SELL, SELPLG, SEMA3A, SEMA3B, SEMA3C, SEMA3G, SEMA4B, SEMA4C, SEMA4D, SEMA6B, SEMA6C, SEMA6D, SERPINA1, SERPINA3, SERPINA5, SERPINA7, SERPINB6, SERPINE2, SERPINI1, SEZ6, SEZ6L, SF3A1, SFRP4, SGCE, SH3BGRL, SH3BGRL3, SHBG, SHH, SHISA4, SHISA5, SHISA6, SHISA7, SIAE, SIGLEC14, SIGLEC5, SIL1, SIRPA, SIRPB1, SIRPG, SKP1, SLC34A3, SLC38A10, SLC39A10, SLC3A2, SLC5A5, SLC6A1, SLIT1, SLITRK1, SLITRK3, SLITRK4, SLITRK6, SLPI, SMOC1, SMPD1, SMPDL3A, SMPDL3B, SNCA, SNCB, SNCG, SNED1, SOD2, SORCS1, SORCS2, SORCS3, SORL1, SORT1, SPARC, SPINK1, SPINK2, SPINK6, SPINT2, SPOCK1, SPOCK2, SPOCK3, SPON1, SPON2, SPRING1, SRPX, SSC5D, ST13, ST6GAL2, ST8SIA3, ST8SIA5, STK31, STMN1, STMN2, STMN4, STX12, STX1B, STYK1, SULF2, SUMO2, SUMO3, SUMO4, SUSD5, SYT1, SYT2, SYT7, TAC3, TAFA1, TAFA5, TAGLN, TAGLN3, TALDO1, TBCA, TEX15, TFPI, TFRC, TGFBI, TGFBR2, TGFBR3, TGOLN2, THBS1, THBS2, THBS4, TIMP1, TIMP2, TIMP4, TK2, TMCC1, TMED7, TMEFF1, TMEM132A, TMEM132B, TMEM132C, TMEM132D, TMEM132E, TMEM25, TMEM59L, TMPRSS13, TMPRSS5, TMSB10, TMSB4Y, TNC, TNFRSF12A, TNFRSF1A, TNFRSF21, TNNC2, TNR, TNXB, TPD52, TPST1, TREM2, TRIL, TSKU, TTN, TUBB1, TUBB6, TUBB8, TWSG1, TXN, TXNDC17, TYRO3, UBA52, UBB, UBE2N, UBE2V1, UBE2V2, UBQLN1, UBQLN2, UBQLN4, UCHL1, UGT8, UNC5C, UNC5D, USH2A, VAMP1, VAMP2, VAMP3, VAPA, VAPB, VASN, VAT1L, VCAM1, VCAN, VCL, VIT, VMO1, VSIG4, VSTM2A, VWA1, VWA7, VWC2, WBP2, WDR1, WDR11, WFDC1, WFDC2, WFIKKN1, WFIKKN2, XXYLT1, XYLT1, YIPF3, YWHAB, YWHAH, YWHAZ, ZP2
Column: 40478_2022_1398_MOESM7_ESM.xlsx-All_proteins-Unnamed_31

Genes (47): ACTA1, ACTG1, B2M, BPGM, CALR, CFL1, CKB, CPE, CTSB, CTSD, CTSL, CTSS, CTSZ, EGFR, ENO1, FABP3, GAPDH, GLO1, GPX3, GRN, GSTP1, HSPA5, HSPA8, IL1RAP, LDHB, LGALS1, LGALS3BP, MDH1, MIF, NPTXR, PDIA3, PEBP1, PFN1, PGAM1, PPIA, PRDX1, PRDX2, PRDX6, PSAP, PZP, THY1, TMSB4X, TPPP3, TPT1, UBC, YWHAE, YWHAG
Column: 40478_2022_1398_MOESM7_ESM.xlsx-All_proteins-Unnamed_32

Genes (27): AKR1B1, ALB, ANXA2, APOH, CA3, CFB, CFH, CKM, F5, FETUB, FHL1, HPX, LRG1, LUM, MAN2B1, ORM1, PENK, PGAM2, PHPT1, RBP4, SERPINA6, SERPIND1, TF, TPM2, TTR, VIM, VTN
Column: 40478_2022_1398_MOESM7_ESM.xlsx-All_proteins-Unnamed_33

Genes (90): A2M, AGT, ALDOA, APLP1, APLP2, APOD, APOE, APP, ATP6AP1, BCAN, CADM4, CDH2, CFD, CHGA, CHGB, CHL1, CLEC3B, CLSTN1, CLU, CNTN1, CNTN2, COCH, COL1A1, CPQ, CRTAC1, CSF1R, CST3, CYCS, DBI, DKK3, ECM1, ENPP2, EPDR1, FAM3C, FBLN1, FN1, GM2A, GOT1, GPI, GSN, HEXB, HSPG2, IGF2, IGFBP2, IGFBP4, LDHA, LSAMP, LY6H, MDH2, NBL1, NCAM1, NELL2, NME2, NPC2, NPPC, NPTX1, NRCAM, NTM, NUCB1, OGN, PAM, PARK7, PCOLCE, PCSK1N, PGK1, PIK3IP1, PKM, PLTP, PRNP, PTGDS, PTPRN2, PVALB, QSOX1, RELN, RNASE4, SCG2, SCG3, SCG5, SELENOP, SEMA7A, SERPINF1, SERPING1, SEZ6L2, SOD1, SOD3, SPARCL1, SPP1, TCN2, TPI1, VGF
Column: 40478_2022_1398_MOESM7_ESM.xlsx-All_proteins-Unnamed_34

Genes (38): AFM, AHSG, AMBP, ANXA5, APOA1, APOA2, APOA4, ARHGDIA, AZGP1, BLVRB, C3, C4B, CA1, CA2, CAT, CFI, CP, CPN2, CTSA, DCN, F12, F2, FGA, FGB, FGG, GC, GPLD1, HBB, HRG, ITIH2, KLKB1, KNG1, MB, PLG, SELENBP1, SERPINC1, SERPINF2, TKT
Column: 40478_2022_1398_MOESM7_ESM.xlsx-All_proteins-Unnamed_35

Genes (15): ACO2, ADSS1, AK1, ANXA6, ATP2A1, CS, ENO3, GPD1, IDH2, IGH, MYH1, PFKM, PLA2G7, PRDX5, PYGM
Column: 40478_2022_1398_MOESM7_ESM.xlsx-All_proteins-Unnamed_36

Genes (409): A1BG, A4GALT, ABCB9, ABI3BP, ACACA, ACAN, ACOT12, ACP2, ACTN1, ADAMDEC1, ADAMTS3, ADAMTSL3, ADIPOQ, ADIRF, AKR1B15, AMY1A, AMY2A, AMY2B, ANG, ANGPTL6, ANPEP, ANXA1, APCS, APMAP, APOB, APOC1, APOC2, APOC3, APOF, APOL1, APOM, AQP1, ASAH1, ASTN1, ATP1A2, BAMBI, BGN, C1GALT1, C1QTNF1, C1RL, C2, C4BPA, C4BPB, C5, C6, C8A, C8G, C9, CA10, CALU, CAPG, CBR1, CBR3, CCL14, CD248, CD302, CD46, CD58, CD5L, CD74, CD81, CD82, CD9, CD93, CD99, CDH1, CDH12, CDH5, CEL, CETP, CFHR1, CFHR2, CFHR3, CFP, CHI3L2, CHMP4A, CHST7, CHST8, CLIC1, COL12A1, COL21A1, COL28A1, COL4A1, COL4A5, COL5A1, COMP, CPAMD8, CPB2, CPM, CPN1, CPVL, CPXM1, CPXM2, CRB2, CRHBP, CRISP3, CSPG4, CSRP1, CST6, CSTA, CTHRC1, CTNNB1, CTSC, DCBLD2, DCD, DEFA1, DEFA3, DES, DISP1, DMKN, DMXL2, DNAAF1, DOCK10, DPP3, DSC3, DSP, EDN3, EEF1A1, EGLN2, EIF4G3, ELFN2, ENG, EPHA6, EPHB2, EPHB3, ERBB3, ERLEC1, ESD, EXT1, EXT2, F11, F13A1, F13B, F9, FABP4, FABP5, FAM171A1, FAM20B, FAM234B, FAM241B, FAT1, FBN2, FCGR3B, FCGRT, FCN3, FERMT3, FLNA, FOLR1, FUCA1, FUCA2, FURIN, FXYD6, FZD2, FZD7, GALNT1, GALNT5, GASK1A, GFRA3, GNAS, GNB3, GNRH1, GPNMB, GRB2, GRP, GSE1, H2AC1, H2AC11, H2AC12, H2AC14, H2AC18, H2AC20, H2AC21, H2AC25, H2AC4, H2AC6, H2AC7, H2AJ, H2AX, H2AZ1, H2AZ2, H4C1, HABP2, HAPLN2, HBA1, HBD, HBEGF, HBG1, HBG2, HBZ, HGFAC, HLA-DPB1, HLA-DQA2, HLA-DRA, HLA-DRB1, HP, HPR, HS6ST1, HSP90AA1, HSPA6, HSPB1, HYI, ICAM1, ICAM2, IDH1, IGFALS, IGFBP7, IGFBPL1, IGLL1, IGLL5, IGSF1, ING2, ITGBL1, ITIH1, ITIH3, ITIH4, ITM2C, JCHAIN, JUP, KLK10, KLK11, KRT1, KRT10, KRT12, KRT14, KRT16, KRT17, KRT18, KRT2, KRT222, KRT24, KRT25, KRT27, KRT28, KRT5, KRT6A, KRT6B, KRT6C, KRT71, KRT73, KRT74, KRT9, LAMA4, LAMC3, LBP, LCN2, LGMN, LILRA2, LINGO3, LIPA, LOC102723407, LOC102724971, LPA, LSR, LTBP3, LTBP4, LTF, LYZ, MANF, MASP2, MATN2, MATN3, MDGA1, MDK, MDN1, MELTF, METRN, METRNL, METTL18, MFAP2, MIA, MMP17, MSN, MST1, MYH9, MYL6, MYOC, MYRF, NAF1, NCMAP, NDST1, NECTIN2, NGFR, NHLRC3, NLGN3, NOMO1, NOMO2, NOMO3, NOTCH3, NPY, NQO2, NRG3, OPTN, ORM2, OSCAR, PANX2, PCDHGB7, PCSK9, PDE3A, PDYN, PGD, PGLYRP2, PHF21B, PLBD2, PLGLB1, PLGLB2, PLXNA1, PON1, PON3, POSTN, PPBP, PPM1L, PPT1, PRAP1, PRG2, PRKAR1B, PROCR, PROZ, PRPH, PRPS1, PRPS2, PRRG1, PSAT1, PTGR3, PTPRK, PTPRM, RBP3, RECK, RNH1, RTBDN, S100A4, S100A6, S100A7, S100A7A, S100A8, S1PR1, SAA4, SBSN, SCGB1A1, SDC4, SELENOM, SELENON, SELL, SERPINA1, SERPINA10, SERPINA3, SERPINA4, SERPINA5, SERPINA7, SERPINB1, SHBG, SHH, SHISA8, SIL1, SLC24A4, SLC5A5, SLC6A1, SLC6A11, SMPD1, SMPDL3B, SORL1, SPINK1, SPINT1, SPRN, SPTA1, SRGN, ST3GAL6, STAB1, STC2, STMN3, SUN3, TAC1, TFRC, TGM4, THBS1, TLL1, TLN1, TMED4, TNC, TNFSF8, TNNI3K, TPM1, TPM4, TPP1, TRIM3, TSKU, TTN, TUBA1A, TUBA1B, TUBA1C, TUBA3C, TUBA3E, TUBB2A, TUBB2B, TWF2, TXNDC17, TXNDC5, UACA, UIMC1, UNC5B, VCL, VLDLR, VMO1, VNN1, VWF, WDR1, XAB2, XYLT1, YWHAQ, ZNF648
Column: 40478_2022_1398_MOESM7_ESM.xlsx-All_proteins-Unnamed_38

Genes (1058): ABCA2, ABHD14A, ACE, ACHE, ACTA2, ACTB, ACTBL2, ACTC1, ACTG2, ACTN4, ACVR1B, ACYP1, ACYP2, ADA2, ADAM10, ADAM11, ADAM15, ADAM22, ADAM23, ADAM28, ADAM9, ADAMTS1, ADAMTS2, ADAMTS4, ADAMTS8, ADAMTSL2, ADCYAP1, ADGRB1, ADGRB2, ADGRB3, ADGRG1, ADGRL1, ADGRL3, ADM, AEBP1, AGA, AGRN, AHNAK, AJAP1, AKR1A1, ALCAM, ALDH1A1, ALDH2, ALDOB, ALDOC, ANGPTL2, ANGPTL7, ANTXR1, AP1B1, AP2A2, AP2B1, AQP4, ARHGEF18, ARMH4, ARSA, ART3, ASPH, ATF6B, ATOX1, ATP1A1, ATP1A3, ATP1B1, ATP1B2, ATP4A, ATP6AP2, ATRN, AXL, B3GALNT1, B3GAT3, B3GNT2, B3GNT9, B4GALNT1, B4GALT1, B4GALT5, B4GAT1, BACE1, BASP1, BCAM, BCHE, BCKDK, BDNF, BGLAP, BLMH, BMP1, BMP6, BPNT2, BRCA2, BSG, BST1, BTD, C11orf87, C16orf89, C1QA, C1QB, C1QC, C1QL3, C1QTNF3, C1QTNF4, C1QTNF5, C1R, C1S, C1orf56, C4A, C7, C8B, CA11, CA4, CACHD1, CACNA2D1, CACNA2D2, CACNA2D3, CADM1, CADM2, CADM3, CALB1, CALB2, CALCA, CALM1, CALML5, CALY, CAMK2A, CAMK2B, CAMK2D, CAMK2G, CANT1, CANX, CAP1, CARTPT, CAST, CBLN1, CBLN2, CBLN3, CBLN4, CCDC126, CCDC40, CCER2, CCK, CCN2, CD109, CD14, CD163, CD177, CD200, CD320, CD44, CD55, CD59, CD99L2, CDH10, CDH11, CDH13, CDH15, CDH18, CDH20, CDH22, CDH23, CDH3, CDH4, CDH6, CDH7, CDH8, CDH9, CDKL1, CELSR2, CEMIP, CEND1, CENPF, CFHR5, CGREF1, CHAD, CHI3L1, CHID1, CHIT1, CHRD, CHRDL1, CHST10, CHST12, CHST15, CHST3, CLASRP, CLEC11A, CLIC4, CLMP, CLN5, CLSTN2, CLSTN3, CLUH, CLUL1, CNDP1, CNPY2, CNR1, CNTFR, CNTN3, CNTN4, CNTN5, CNTN6, CNTNAP2, CNTNAP3, CNTNAP3B, CNTNAP4, CNTNAP5, COA3, COL11A1, COL14A1, COL15A1, COL16A1, COL18A1, COL1A2, COL2A1, COL3A1, COL4A2, COL6A1, COL6A2, COL6A3, COLEC12, CORO1A, COTL1, CPB1, CPD, CPLX2, CRABP1, CRELD1, CRIP1, CRISPLD1, CRP, CRYM, CSF1, CSF2RA, CSMD2, CSPG5, CSTB, CTBS, CTSF, CTSH, CTSK, CTSO, CTSV, CUTA, CXADR, CXCL12, CXCL14, CXCL16, CYRIB, CYTL1, DAG1, DBH, DCC, DDAH1, DDAH2, DDB1, DDR1, DDT, DDTL, DGCR2, DHRS9, DIPK1C, DIPK2B, DISP3, DLD, DLK2, DLST, DNAH5, DNAJB11, DNAJC3, DNASE2, DNER, DPP10, DPP6, DPP7, DPT, DPYSL2, DRAXIN, DSC1, DSC2, DSG2, DTD1, ECM2, ECRG4, EDIL3, EFCAB14, EFEMP1, EFEMP2, EFNA1, EFNA3, EFNA5, EFNB1, EFNB2, EFNB3, EHBP1L1, EIF4B, ELN, EMILIN1, EMILIN2, EMILIN3, ENDOD1, ENO2, ENPP4, ENPP5, ENPP6, ENTPD6, EPHA10, EPHA4, EPHA5, EPHA7, EPHB6, ERAP1, ERBB4, ERP44, ESAM, EXOC3L4, EXTL1, EXTL2, F10, FABP7, FAH, FAIM2, FAM171B, FAM174A, FAM20A, FAM20C, FAP, FAT2, FBLN2, FBLN5, FBLN7, FBN1, FCGBP, FCGR2A, FCGR2C, FCGR3A, FGD1, FGFR1, FGFR2, FGFR3, FGFR4, FGL2, FITM1, FKBP1A, FKBP2, FLNC, FMOD, FOLR2, FOLR3, FRAS1, FREM2, FRMPD1, FRRS1L, FRZB, FSCN1, FSTL1, FSTL3, FSTL4, FSTL5, FTH1, FUT8, GAA, GABARAPL2, GALC, GALNS, GALNT10, GALNT13, GALNT15, GALNT16, GALNT17, GALNT18, GALNT2, GALNT4, GALNT6, GALNT7, GALNTL6, GANAB, GAP43, GAPDHS, GAS6, GASK1B, GBA1, GDA, GDF11, GDI1, GDI2, GFRA2, GGCT, GGH, GGT7, GINM1, GLA, GLDN, GLG1, GLOD4, GLRX, GMFB, GMFG, GNB1, GNB2, GNB4, GNPTG, GNS, GOLIM4, GOLM1, GOLM2, GORASP2, GOT2, GPC1, GPC4, GPR158, GPR37, GPR37L1, GPRC5B, GPX5, GPX6, GREM1, GRIA2, GRIA4, GSR, GSS, GSTO1, GZMH, H1-4, H1-5, H2BC1, H2BC11, H2BC12, H2BC12L, H2BC13, H2BC14, H2BC15, H2BC17, H2BC18, H2BC21, H2BC26, H2BC3, H2BC5, H2BC9, HAPLN4, HAVCR2, HDHD2, HEG1, HEPACAM, HEXA, HFE, HJV, HK1, HLA-G, HMCN1, HPRT1, HS6ST2, HS6ST3, HSP90B1, HSPA13, HSPA1A, HSPA2, HSPA9, HSPE1, HTRA1, HYAL1, HYOU1, ICAM5, ICOSLG, IDS, IFI30, IFNAR1, IFNAR2, IGF1, IGF2R, IGFBP3, IGFBP5, IGFBP6, IGLON5, IGSF21, IGSF8, IL18BP, IL1RAPL1, IL6R, IL6ST, IMPA1, INHBB, INPP5D, ISLR, ISLR2, ITGA7, ITGB1, ITIH5, ITM2B, JAG1, JAG2, JAM2, JAM3, KCTD12, KDM2A, KIAA0319, KIAA0319L, KIAA1549L, KIT, KITLG, KLK6, KLK7, KRT26, L1CAM, LAIR1, LAIR2, LAMA1, LAMA2, LAMA5, LAMB1, LAMB2, LAMC1, LAMP1, LAMP2, LAMP5, LCAT, LCP1, LDHAL6A, LDHC, LDLR, LDLRAD3, LFNG, LGALS3, LGI1, LILRB4, LIMA1, LINGO1, LMAN1, LMAN2, LOX, LPL, LRIG1, LRIG2, LRP1, LRP11, LRP1B, LRP8, LRRC4, LRRC4B, LRRN1, LRRTM2, LRRTM4, LRTM2, LTA4H, LTBP1, LTBP2, LUZP2, LYNX1, LYVE1, MACO1, MAG, MAN1A1, MAN1A2, MAN1B1, MAN1C1, MAN2A1, MAN2A2, MAN2B2, MANBA, MANEAL, MANSC1, MAPK1, MAPT, MARCKS, MASP1, MCAM, MDGA2, MED16, MEGF10, MEGF8, MEGF9, MERTK, MESD, MET, MFAP4, MFGE8, MFRP, MGAT1, MGAT2, MGAT3, MGAT5, MGP, MIA3, MINPP1, MLEC, MMP11, MMP14, MMP2, MMP7, MMRN2, MOG, MOXD1, MPZ, MRC1, MRC2, MSLN, MSTN, MT1A, MT1B, MT1E, MT1F, MT1G, MT1H, MT1M, MT1X, MT2A, MT3, MXRA7, MXRA8, MYDGF, NAGA, NAGLU, NAXE, NCAM2, NCAN, NCSTN, NDRG2, NDRG4, NDST3, NDST4, NECTIN1, NEDD8, NEFL, NEFM, NEGR1, NELL1, NENF, NEO1, NETO1, NEU1, NFASC, NICOL1, NID1, NID2, NLGN1, NLGN2, NLGN4X, NLGN4Y, NME1, NOP56, NOTCH1, NOTCH2, NPC1, NPDC1, NPEPPS, NPM1, NPNT, NPTN, NPTX2, NPW, NRGN, NRN1, NRP1, NRP2, NRXN1, NRXN2, NRXN3, NSF, NSG1, NTNG1, NTRK2, NTRK3, NUCB2, NUDC, NUTF2, NXPH1, NXPH3, NXPH4, OAF, OLFM1, OLFM2, OLFML2A, OLFML3, OMD, OMG, OPCML, OR2AG1, OR2AG2, OVCH2, OXT, P4HB, PALM, PALM2AKAP2, PAMR1, PAPLN, PBXIP1, PCDH1, PCDH10, PCDH12, PCDH17, PCDH7, PCDH8, PCDH9, PCDHA12, PCDHA13, PCDHA3, PCDHA4, PCDHA5, PCDHA6, PCDHA7, PCDHA8, PCDHA9, PCDHAC2, PCDHGA11, PCDHGA12, PCDHGA7, PCDHGC3, PCDHGC5, PCMT1, PCP4, PCSK1, PCSK2, PCSK5, PCSK6, PCYOX1, PDGFA, PDGFB, PDGFD, PDGFRB, PDIA4, PDIA6, PEA15, PEBP4, PEPD, PFN2, PGAM4, PGK2, PGLS, PGM1, PGRMC1, PGRMC2, PHLDB3, PI16, PIANP, PIGR, PILRA, PIP, PITHD1, PKDCC, PLA1A, PLA2G15, PLAUR, PLD3, PLD4, PLD5, PLEKHB1, PLOD1, PLOD3, PLS1, PLXDC1, PLXDC2, PLXNA2, PLXNA4, PLXNB1, PLXNB2, PLXNB3, PMP2, PNOC, PODXL2, POFUT4, POMC, POMGNT1, POTEE, POTEF, POTEI, POTEJ, PPIAL4A, PPIAL4C, PPIAL4D, PPIAL4E, PPIAL4G, PPIB, PPIC, PPP1R1B, PPP5C, PRCP, PRDX4, PRELP, PREP, PRG4, PRKAR1A, PRKCQ, PRKCSH, PROC, PROS1, PRRT2, PRRT3, PRSS1, PRSS2, PRSS23, PTN, PTPRD, PTPRF, PTPRG, PTPRJ, PTPRN, PTPRR, PTPRS, PTPRT, PTPRZ1, PVR, QDPR, QPCT, QSOX2, RAB10, RAB12, RAB13, RAB14, RAB15, RAB1A, RAB1B, RAB30, RAB33B, RAB35, RAB37, RAB39A, RAB39B, RAB3A, RAB3B, RAB3C, RAB3D, RAB43, RAB6A, RAB6B, RAB8A, RAB8B, RAD23B, RARRES2, RCN1, RCN2, RELT, RGMA, RGMB, RIDA, RMDN3, RNASE1, RNASE2, RNASE6, RNASET2, RNF13, ROBO1, ROBO2, ROBO4, RPN2, RPS27A, RTN1, RTN4R, RTN4RL1, RTN4RL2, S100A1, S100A9, S100B, SAA1, SAA2, SCN1B, SCN2B, SCN3B, SCN4B, SCRG1, SCUBE1, SCUBE2, SDF4, SEC62, SEL1L, SELENOF, SELPLG, SEMA3A, SEMA3B, SEMA3C, SEMA3F, SEMA3G, SEMA4B, SEMA4C, SEMA4D, SEMA6A, SEMA6B, SEMA6C, SEMA6D, SERPINB6, SERPINE2, SERPINI1, SEZ6, SEZ6L, SF3A1, SFRP4, SGCE, SH3BGRL, SH3BGRL3, SHISA4, SHISA5, SHISA6, SHISA7, SIAE, SIGLEC14, SIGLEC5, SIRPA, SIRPB1, SIRPG, SKP1, SLC34A3, SLC38A10, SLC39A10, SLC39A12, SLC3A2, SLC4A1, SLIT1, SLITRK1, SLITRK2, SLITRK3, SLITRK4, SLITRK5, SLITRK6, SLPI, SMOC1, SMPDL3A, SNCA, SNCG, SNED1, SOD2, SORCS1, SORCS2, SORCS3, SORT1, SPARC, SPINK2, SPINK6, SPINT2, SPOCK1, SPOCK2, SPOCK3, SPON1, SPON2, SPRING1, SQSTM1, SRPX, SSC5D, SST, ST13, ST6GAL2, ST6GALNAC1, ST8SIA3, ST8SIA5, STK31, STMN1, STMN2, STMN4, STX12, STX1B, STYK1, SULF2, SUMO2, SUMO3, SUMO4, SUSD5, SYT1, SYT2, SYT4, SYT7, TAC3, TAFA1, TAFA2, TAFA4, TAFA5, TAGLN, TAGLN3, TALDO1, TATDN1, TBCA, TEX15, TFPI, TGFBI, TGFBR2, TGFBR3, TGOLN2, THBS2, THBS4, TIE1, TIMP1, TIMP2, TIMP4, TK2, TMCC1, TMED7, TMEFF1, TMEM132A, TMEM132B, TMEM132C, TMEM132D, TMEM132E, TMEM178A, TMEM245, TMEM25, TMEM59L, TMPRSS13, TMPRSS5, TMSB10, TMSB4Y, TNFRSF12A, TNFRSF1A, TNFRSF21, TNNC2, TNR, TNXB, TPBG, TPD52, TPST1, TREM2, TRHDE, TTLL6, TUBB1, TUBB6, TUBB8, TWSG1, TXN, TYRO3, UBA52, UBB, UBE2L3, UBE2N, UBE2NL, UBE2V1, UBE2V2, UBQLN1, UBQLN2, UBQLN4, UCHL1, UGT8, ULBP2, UNC5C, UNC5D, UQCC4, USH2A, VAMP1, VAMP2, VAMP3, VAPA, VAPB, VASN, VAT1L, VCAM1, VCAN, VIP, VIT, VSIG4, VSTM2A, VSTM2B, VWA1, VWC2, WBP2, WDR11, WFDC1, WFDC2, WFIKKN1, WFIKKN2, WSCD1, WSCD2, XPNPEP1, XXYLT1, YIPF3, YWHAB, YWHAH, YWHAZ, ZG16B, ZP2
Column: 40478_2022_1398_MOESM7_ESM.xlsx-All_proteins-Unnamed_39

Genes (38): B2M, C4B, CALR, CKB, CPE, CTSA, CTSB, CTSD, CTSL, CTSS, CTSZ, DCN, ENO1, FABP3, GAPDH, GRN, GSTP1, HBB, HSPA5, HSPA8, LDHB, LGALS3BP, MDH1, MIF, NPTXR, PDIA3, PEBP1, PGAM1, PPIA, PRDX1, PRDX2, PSAP, SELENBP1, THY1, TMSB4X, UBC, YWHAE, YWHAG
Column: 40478_2022_1398_MOESM7_ESM.xlsx-All_proteins-Unnamed_40

Genes (25): AK1, AKR1B1, ALB, ANXA2, APOH, CA3, CFB, CFH, CKM, F5, FETUB, FHL1, HPX, NME2, OGN, ORM1, PGAM2, RBP4, SERPINA6, SERPIND1, TF, TPM2, TTR, VIM, VTN
Column: 40478_2022_1398_MOESM7_ESM.xlsx-All_proteins-Unnamed_41

Genes (93): A2M, AGT, ALDOA, APLP1, APLP2, APOD, APOE, APP, ATP6AP1, BCAN, CADM4, CDH2, CFD, CHGA, CHGB, CHL1, CLEC3B, CLSTN1, CLU, CNTN1, CNTN2, COCH, COL1A1, CPQ, CRTAC1, CSF1R, CST3, CYCS, DBI, DKK3, ECM1, ENPP2, EPDR1, FAM3C, FBLN1, FN1, GM2A, GOT1, GPI, GSN, HEXB, HSPG2, IGF2, IGFBP2, IGFBP4, LDHA, LRG1, LSAMP, LUM, LY6H, MAN2B1, MDH2, NBL1, NCAM1, NELL2, NPC2, NPPC, NPTX1, NRCAM, NTM, NUCB1, PAM, PARK7, PCOLCE, PCSK1N, PENK, PGK1, PHPT1, PIK3IP1, PKM, PLTP, PRNP, PTGDS, PTPRN2, PVALB, QSOX1, RELN, RNASE4, SCG2, SCG3, SCG5, SELENOP, SEMA7A, SERPINF1, SERPING1, SEZ6L2, SOD1, SOD3, SPARCL1, SPP1, TCN2, TPI1, VGF
Column: 40478_2022_1398_MOESM7_ESM.xlsx-All_proteins-Unnamed_42

Genes (46): ACTA1, ACTG1, AFM, AHSG, AMBP, ANXA5, APOA1, APOA2, APOA4, ARHGDIA, AZGP1, BLVRB, C3, CA1, CA2, CAT, CFI, CFL1, CP, CPN2, EGFR, F12, F2, FGA, FGB, FGG, GC, GLO1, GPLD1, GPX3, HRG, IL1RAP, ITIH2, KLKB1, KNG1, LGALS1, MB, PFN1, PLG, PRDX6, PZP, SERPINC1, SERPINF2, TKT, TPPP3, TPT1
Column: 40478_2022_1398_MOESM7_ESM.xlsx-All_proteins-Unnamed_43

Genes (14): ACO2, ADSS1, ANXA6, ATP2A1, CS, ENO3, GPD1, IDH2, IGH, MYH1, PFKM, PLA2G7, PRDX5, PYGM
Column: 40478_2022_1398_MOESM7_ESM.xlsx-All_proteins-Unnamed_44

Genes (12): ACP1, ATP5F1A, ATP5F1B, BPGM, CALM3, EEF2, GPX1, GSTM1, PGM2, PTMA, TUBA4A, VCP
Column: 40478_2022_1398_MOESM7_ESM.xlsx-All_proteins-Unnamed_45

Genes (465): A1BG, ABCB9, ABHD14A, ABI3BP, ACACA, ACAN, ACOT12, ACTA2, ACTB, ACTBL2, ACTC1, ACTG2, ACVR1B, ADAM15, ADAMDEC1, ADAMTS2, ADAMTS8, ADGRL2, ADIPOQ, ADIRF, AHNAK, AKR1A1, AKR1B15, ALDH6A1, AMPH, AMY2B, ANG, ANPEP, ANXA1, AP1B1, APCS, APMAP, APOB, APOC3, APOF, APOL1, APOM, ARPC3, ATF6B, ATP1A2, ATP1B1, B3GNT9, B4GALNT1, BACE1, BAMBI, BGN, BMP6, BST1, C1GALT1, C1QTNF1, C1RL, C2, C4BPA, C4BPB, C5, C6, C8A, C8B, C8G, C9, CALCA, CALU, CAPG, CAST, CBR3, CCL14, CD177, CD46, CD5L, CD74, CD81, CD9, CD93, CD99, CDH1, CDH3, CDH5, CDKL1, CEL, CEMIP, CETP, CFHR1, CFHR2, CFHR3, CFP, CHIT1, CHMP4A, CHST3, CHST7, CHST8, CLEC11A, CLIC1, CLIC4, CLUH, COL12A1, COL21A1, COL28A1, COL2A1, COL4A1, COL4A2, COL4A5, COL5A1, COL6A2, COLEC11, COMP, CPB2, CPM, CPVL, CPXM1, CPXM2, CRABP1, CRB2, CRHBP, CRIP1, CRISP3, CSRP1, CST6, CTNNB1, CTSC, CXCL12, CXCL16, CYRIB, CYTL1, DCBLD2, DDAH2, DEFA1, DEFA3, DES, DISP3, DMKN, DMXL2, DNAAF1, DNAJB11, DSC1, DSC2, DSC3, DSG1, DSP, ECRG4, EDIL3, EDN3, EEF1A1, EFNB3, EGLN2, ELFN2, ELN, EMILIN2, EMILIN3, ENG, ENTPD6, EPHA6, EPHB3, ERBB3, EXOC3L4, EXT1, EXT2, EXTL1, F10, F11, F13A1, F13B, F9, FABP4, FABP5, FAH, FAM241B, FBN1, FCGRT, FCN3, FGFR4, FKBP2, FLNA, FRAS1, FTH1, FZD2, FZD7, GALNT15, GALNTL6, GASK1A, GBA1, GDI2, GNAS, GNB1, GNB2, GNB4, GNRH1, GPM6A, GPNMB, GRB2, GREM1, GSE1, GZMH, H1-4, H2AC1, H2AC11, H2AC12, H2AC14, H2AC18, H2AC20, H2AC21, H2AC25, H2AC4, H2AC6, H2AC7, H2AJ, H2AX, H2AZ1, H2AZ2, H2BC1, H2BC11, H2BC12, H2BC12L, H2BC13, H2BC14, H2BC15, H2BC17, H2BC18, H2BC21, H2BC26, H2BC3, H2BC5, H2BC9, H4C1, HABP2, HAPLN4, HBG1, HBG2, HGFAC, HLA-DPB1, HLA-DRB1, HP, HPR, HSP90AA1, HSPA1A, HSPA6, HSPB1, HYI, ICAM1, IDH1, IGFALS, IGFBP7, IGFBPL1, IGLL1, IGLL5, INA, ING2, INHBB, INPP5D, ITGB1, ITGBL1, ITIH1, ITIH3, ITIH4, ITM2C, JAG2, JCHAIN, JUP, KIAA0319L, KLK11, KLK7, KRT10, KRT14, KRT17, KRT25, KRT27, KRT28, KRT6A, KRT6B, KRT6C, KRT71, KRT73, KRT74, KRT81, LAMA1, LBP, LCN2, LCP1, LDLRAD3, LGI1, LGMN, LILRA2, LINGO3, LOC102723407, LOC102724971, LOX, LPA, LRP8, LRRN1, MAPK1, MASP2, MATN2, MDGA1, MDN1, MESD, MET, METRN, METRNL, METTL18, MFRP, MGP, MIA, MMP14, MRC1, MSN, MST1, MXRA8, MYOC, MYRF, NAF1, NAGLU, NAGPA, NCMAP, NDST1, NGFR, NHLRC3, NID2, NME1, NOTCH3, NPNT, NQO2, NRP2, NUDC, OPTN, ORM2, OVCH2, OXT, PAMR1, PANX2, PCP4L1, PCSK9, PDIA4, PDYN, PFN2, PGD, PGLYRP2, PIGR, PKDCC, PLGLB1, PLGLB2, PLOD1, PLOD3, PLS1, PLXNA1, PMP2, PODN, POFUT4, POMC, PON1, PON3, POSTN, POTEE, POTEF, POTEI, POTEJ, PRAP1, PRG2, PRG4, PRKAR1B, PROC, PROS1, PROZ, PRPH, PRPS1, PRPS2, PRRG1, PRSS1, PRSS23, PSAT1, PTPRT, RAB12, RAB14, RAB30, RAB33B, RAB37, RAB39A, RAB39B, RAB3A, RAB3B, RAB3C, RAB3D, RAB43, RAB6A, RAB6B, RMDN3, RNH1, RTBDN, S100A4, S100A6, S100A7, S100A7A, S100A8, S1PR1, SBSN, SCGB1A1, SCRG1, SCUBE2, SELENOF, SELENON, SELL, SELPLG, SEMA3F, SEMA4D, SEMA6B, SEMA6C, SERPINA1, SERPINA10, SERPINA3, SERPINA4, SERPINA5, SERPINA7, SERPINB1, SHBG, SHH, SIRPA, SLC24A4, SLC34A3, SLC4A1, SLC5A5, SPINK1, SPINT1, SPON2, SPTA1, SQSTM1, SSC5D, SST, ST13, STAB1, STC2, SUN3, TAC1, TAGLN, TFPI, TFRC, TGM4, THBS1, TIMP1, TMED4, TMEM59L, TMPRSS13, TNFRSF12A, TNNC2, TPM1, TRIM3, TSKU, TTN, TUBA1A, TUBA1B, TUBA1C, TXNDC17, UACA, UBE2L3, UBQLN2, UBQLN4, UNC5B, VCL, VIP, VMO1, VNN1, VWF, WDR1, WSCD2, XAB2, XYLT1, YWHAQ, ZNF648
Column: 40478_2022_1398_MOESM7_ESM.xlsx-All_proteins-Unnamed_46

Paper: PMC9254429 (part 3 of 4)
